Paper: PMC9907088
Gene lists read by software from the paper's tables and supplementary files (Rummagene). Names were converted to human gene symbols, whatever the organism studied; row order is not kept.

Column: Data_Sheet_9.XLSX-overlap差异基因-ZSCAN2
Caption: Click here for additional data file
Genes (480): TRIM14, ASZ1, GLDC, TAS2R39, STEAP3, VN1R1, NMNAT1, COPZ1, RIC1, C14orf39, FAABTP, ZNF287, BANF1, MYO1A, ACSL3, PEX11B, DYNC2LI1, DRC4, WDR64, NLN, SLC27A1, EIF2B1, MRPL46, GDPD3, HBP1, CTTNBP2NL, C16orf54, OR51I1, MCL1, SALL2, TIRAP, LYZL6, PPP1R1C, ASTN2, RANBP6, GPHN, UBE2V2, NUDT9, VPS13D, KCNV1, SLC5A7, PLCB4, NFIL3, NBR1, MME, ENPP3, FSCN1, AURKA, ANXA8, TRPC1, DCTN6, GLCCI1, GHRL, ACVR1B, RUFY2, BZW1, NRP1, NAIP, ZNF629, ATXN3, KIF18A, ZNF225, BACE1, GOSR1, TCF12, GTPBP3, CUL1, TRIM69, CISH, CDCA8, REL, ZNF189, CARD6, NUDT6, SGSH, SMC2, ECPAS, MTDH, RASA1, TMOD2, N4BP2, DNAJB14, MRPS5, TMEM87B, GABRA3, DHX57, COL5A3, PTK6, GORASP2, CEP170, SH2B1, DDX42, ZNF215, CA10, ZNF347, OR8B2, CLCN3, SLC5A5, SARM1, EFNA3, NID2, ARHGAP29, FER, DMD, ZNF623, PGGT1B, MAN1A2, ZNF595, BBS12, SGO2, MESD, ALG14, EPC2, IFRD1, PLPBP, FAM81B, ZNF14, MCTP1, PPP1R14C, NCOA2, CAMKK1, KLF5, NKRF, ZNF566, OR10H3, WIPF1, HECW1, TSFM, SEL1L, LONRF2, MON1B, ZCCHC17, MRE11, RPP25, SNX21, ZNF441, VEGFC, LGALS4, PAPOLG, APEX2, TTPA, B3GALNT2, WDR7, MAS1, SLC27A2, GPC6, FBXW11, PKIB, TNFRSF10D, EXOC8, CEP76, CDC6, SETD3, AMDHD1, ZNF2, FMR1, FGD4, PON3, CFAP418, TSLIG3B, ZNF576, KCTD11, IL18, GEMIN6, DNMBP, RGMA, HTN1, IDS, C8orf34, CD200R1, ACTR8, MOXD1, SKAP2, COPS2, MARCKS, DNAH5, TNNI3K, PGM3, GCC1, SPMIP4, ADGRD1, TMEM39B, GGCX, PCDH15, HPS4, PPP1R3A, SANBR, DDX4, DNMT3A, BRCA2, ABHD11, TIGD2, MMACHC, OIP5, C12orf60, IMPDH1, CORO1B, ASCL3, TMLHE, NMU, DKK2, THUMPD1, ZNF423, THSD7B, NDUFA11, FBXO22, THAP8, HSD17B1, RNF34, RNF111, RAD51C, APOL1, KCNE3, PKDREJ, PARG, OPHN1, PXMP4, NDUFAF1, EOLA2, DDX31, FLG, ZNF418, LRRC31, SPCS2, ARL6, ZNF622, KIF20A, ZFP64, DONSON, ERCC4, NHLRC2, OR8G1, BIRC5, CLCN5, IRF2BP1, HESX1, ZNF202, H2AC17, DOK1, KRIT1, ZNF197, MED12L, H2AC15, DDX3Y, POLR1H, KRT9, ZNF490, RBMXL1, CLCC1, VDAC2, CAMTA1, FZD3, DDI2, UBE2T, GPSM2, RPA4, DHX35, ZFYVE16, ITGA10, MAPK14, KIFAP3, ZMYM3, PKHD1L1, CADPS2, EXOC6, LMTK1, SRP68, AQP11, FAM89A, DCP1B, POGLUT2, MBTPS2, LMNB2, FGD2, PWWP3B, FIGNL1, HDDC3, SATB2, SMURF2, GCNT2, ZNF174, ARHGEF10L, ACTR3B, RARA, MRGPRX1, ING1, ZNF607, TM2D2, TMTC2, NUP155, ENPP2, ARL11, SH3GL3, SPRR1B, IFT38, ARHGEF12, SLC16A2, ALG10, ABHD13, PDE3A, PPIL4, TK1, PIWIL1, SMAD2, ZNF718, TEP1, TIGD6, CTBP2, ZNF550, PSAT1, ZFYVE19, RBM4B, KNL1, FMO5, NUDT15, ARMCX3, PSG9, DYNLT3, RPS15, SLC18A1, MAT2A, ANKRD6, TMTC4, BCAS2, EXPH5, SPINT1, ALKBH3, PHF6, CMKLR1, STK26, PAK5, HTR2C, TMEM38A, MRC1, ZNF44, BOLA1, CLEC4M, ELK3, TNPO1, PLS1, PRRG1, TNFRSF8, ZFP3, ARHGAP12, ELF5, PRDM1, SLC39A2, CAPN3, ESM1, CD180, DNTTIP2, NHS, SPECC1, AMACR, CD55, RGS3, IL1RAP, PPP1R9A, UBR1, PLPP1, ZNF117, LECT2, RANBP9, DEFB127, GALR1, SRPK2, HYCC2, HIBCH, MS4A5, ZNF41, ALKBH7, CSNK2A1, ZBTB41, MRPS11, ASB9, ITSN1, TAS2R14, PHF3, GATD3, UBL4A, WDR3, NUP43, ARPC5, DUSP7, TAS2R43, ZNF678, PSRC1, NOL3, C1orf35, PTDSS1, MKRN3, SLC35E2B, HOXB4, POLR3A, PDLIM5, ING3, SMC3, ZNF510, SCCPDH, CUL3, PHKB, SNAPC3, TUBB2A, B4GALT4, POLR1G, NUDCD1, ANAPC7, CCDC34, WDR36, RPS4Y1, GKAP1, RAD51, KBTBD3, OR12D2, TMEM101, THAP10, PIK3C2A, MON1A, ZNF74, ZNF649, MTIF2, USP31, EPS15L1, WDR35, PPIG, VDR, MBOAT1, MMAA, ZNF473, ACSL1, CREM, CXCL1, C1D, SLC17A5, GIMAP6, ICAM2, VCY, NCKAP1, TDRKH, YTHDC1, RANBP1, FBXO5, TINAGL1, BTBD7, NBPF1, HUNK, CBFA2T3, RPE, TMT1B, MYNN, LSM11, SYT13, CINP, RAD54B, ZNF19, CHM, ZC3H13, KIN, PSKH2, E2F6, UBN1, LBR, CRIP3, NUP50, RAC1, SPART, CORO2B, RAB23, EIF1AY, PEX11A, OR51E1, HYCC1, FRRS1, REEP3, DNAH7, NHSL3, ATP7B, DDHD1, TOM1L1, GPR15LG

Column: Data_Sheet_4.XLSX-分类器-Unnamed_0; Data_Sheet_3.XLSX-LASSO-Unnamed_0
Caption: Click here for additional data file
Genes (7): ALKBH5, METTL14, LRPPRC, YTHDF2, IGF2BP2, ELAVL1, YTHDC1

Column: Data_Sheet_2.XLSX-IS_vs_NC-Unnamed_0; Data_Sheet_1.XLSX-Sheet1-Gene; Data_Sheet_3.XLSX-logistic-gene
Caption: Click here for additional data file
Genes (23): YTHDF3, RBM15B, YTHDC1, WTAP, RBM15, IGF2BP1, YTHDC2, HNRNPA2B1, FTO, METTL3, YTHDF1, YTHDF2, FMR1, ZC3H13, METTL14, CBLL1, IGF2BP2, IGF2BP3, ALKBH5, ELAVL1, LRPPRC, HNRNPC, VIRMA
